Source: Rummagene, which extracts columns of genes from supplementary tables. Genes are given as human symbols even where the study used another organism, and not in the table's order.

Genes (7): ALCAM AOC3 ICAM1 SELE SELL SELP SELPLG
Column: not222.pdf-2-Table_1_Summary_of_biomarker_colocalization_with_endothelial_cells_astrocytes_microglia_and_tumor_cells_in_the_4T1-GFP_model

Paper: PMC3956349
